Paper: PMC5089806
Source: Rummagene, which extracts columns of genes from supplementary tables. Genes are given as human symbols even where the study used another organism, and not in the table's order.

Column: v1.xml-Table_1-Gene
Genes (8): ICAM1, IL6, NFKB1, NFKB2, REL, RELA, RELB, TNFAIP3
